Source: Rummagene, which extracts columns of genes from supplementary tables. Genes are given as human symbols even where the study used another organism, and not in the table's order.

Genes (13): C7 C5 NUCLEOLIN C3 TBL1XR1 C2 C6 SUPT20H BBS9 PLAC8 C12orf57 C9 C4A
Column: DataSheet1.docx-2-C1

Genes (9): ATP5PF F8 F5 F10 F11 F3 F9 F7 F2
Column: DataSheet1.docx-5-serial_number

Genes (5): KRT1 KRT5 KRT7 KRT4 KRT3
Column: DataSheet1.docx-6-serial_number

Paper: PMC12893985
